Paper: PMC9653766
Gene lists read by software from the paper's tables and supplementary files (Rummagene). Names were converted to human gene symbols, whatever the organism studied; row order is not kept.

Column: cancers-14-05306.nxml--Mutations_All_Subtypes
Caption: for a total of 1000 samples. Genomic alterations are reported in Table 5 and **Table 6**  Copy number alterations of RAS/RAF/MEK/ERK pathway genes in metastatic breast cancer samples of 1121 patients from two studies (MSKCC and INSERM)KRASRAF1JUNMAPK1HRASBRAFSPRED1NF1ERFRASA1PTPN11
Genes (5): NF1 KRAS NRAS BRAF HRAS

Column: cancers-14-05306.nxml--Gene
Genes (11): KRAS RASA1 ERF BRAF SPRED1 NF1 RAF1 HRAS JUN MAPK1 PTPN11
